Paper: PMC11438406
Source: Rummagene, which extracts columns of genes from supplementary tables. Genes are given as human symbols even where the study used another organism, and not in the table's order.

Column: 40364_2024_Article_651.nxml-Table_1-Substrate; 40364_2024_Article_651.nxml-Table_3-Druggable_AURKA_Substrates
Genes (24): YBX1 SOX8 KCTD12 TIFA FAF1 NPM1 TWIST1 YAP1 RASSF1 LIMK2 RPS6KB1 SOX2 HDAC6 LDHB ALDH1A1 PHLDA1 DLGAP5 KEAP1 NKX3-1 STK11 VHL SPOP BRCA1 SDCBP

Column: 40364_2024_Article_651.nxml-Table_2-Name
Genes (12): SPOP NKX3-1 LIMK2 NSD2 VHL FAF1 BRCA1 YBX1 KCTD12 TWIST1 PHLDA1 ALDH1A1
